Paper: PMC6527683 (part 3 of 12)
Gene lists read by software from the paper's tables and supplementary files (Rummagene). Names were converted to human gene symbols, whatever the organism studied; row order is not kept.

Column: 41467_2019_9773_MOESM18_ESM.xlsx-Supplementary_Dataset_15-Supplementary_Dataset_15_Predicted_regulatory_effects_of_genes_SR__T_cells_r2_0_5
Caption: Supplementary data 15
Genes (1549): FHIP1A, RYR3, TCAIM, AK1, RABGAP1L, CLEC18A, FST, SLC6A19, CALHM3, NAP1L1, ARHGAP20, BCL2, AFG1L, PLCXD3, SDHB, SUN5, DNAJC1, ERRFI1, POU2AF1, OPCML, NEFM, CCDC7, HINT2, PCDHA4, PCDHA13, CUX1, OBSCN, CDH13, SLC6A20, SCARF2, SLC18A1, CD247, QTMAN, PADI2, GJA1, SLC39A12, EPHB1, VWA8, SLC7A8, OR13J1, CCT6A, SREBF2, PRRC2C, STN1, ALAS1, ELOVL3, AP1G1, GATB, SYT4, AGBL4, PTPN1, STOML3, INPP4A, SMG6, NREP, RBMS1, UBE2G1, ARID2, MARVELD3, KCNA4, MGAT5, GOT1, CCDC150, ARL8B, WWP2, MAL, BMPER, NACA2, OSMR, LTBP4, LPIN3, NRDE2, CCDC146, SYT12, RSPO3, INSIG1, HOOK2, RPL36AL, EBF2, N4BP1, CSF1, TAF6L, MBP, NT5C2, HFM1, BUD13, RNF11, IL38, LCE3E, STUM, ACTR3, KRTAP4-6, GLI2, PCDHA8, ALS2CL, ZBTB32, PSEN2, TMTC1, SRP54, YAF2, PRSS48, RPS8, SEC22C, SH3GLB2, STIMATE, HNRNPUL1, ENO3, RNGTT, ZNF488, EXT1, PLPPR4, ATXN1L, ZMYM2, FAM219A, XCL1, STARD13, PEX5L, KLHL40, ZC3H12C, DIAPH3, TAOK1, NUP210L, TLR3, TRAPPC6B, LCE2C, P2RX7, TMEM178B, CADM3, ANKRD10, DCUN1D5, ST8SIA4, BLTP3B, MIA, PRKD3, PDE8B, AAR2, DAO, SIK3, KLHL38, KIF5B, C1orf35, DPPA4, RBMS2, ULK1, IFRD2, FBLIM1, SLC30A4, CD320, ANKRD44, KDM2A, SPATA21, CDKN2C, TM7SF3, CCDC97, RGS6, PGAP1, ADAMTSL4, CERS4, HGSNAT, ANXA1, IFT57, MYT1L, RPH3AL, RPH3A, CTSS, BTBD19, ATG16L2, SDAD1, SCAP, GLIS2, CTSK, KCNK13, ZNF441, BCL2L13, TENT5C, AGO2, NFKB2, SSH2, SAG, CDKN2A, KANK1, LCP2, PARP11, GC, SLC45A1, ZHX3, SPOCK1, ESYT3, CPLANE2, PROC, RIC3, NRG1, REEP4, CPED1, KRTAP29-1, ENHO, CERKL, UST, TERT, ATXN3, HECW2, NDUFC2-KCTD14, DIRAS2, LIN9, EPM2A, GPATCH2, IMPG2, RPRD2, MRPL55, SLC5A10, GOLPH3L, TBC1D21, EIF2B3, SETDB1, SLC1A6, DSCC1, FMO4, USP12, NIN, MAP3K2, DNAAF9, SLC2A4, PHOSPHO1, PANK1, TMPRSS3, CXCL11, PIGU, SHISA6, ESRRG, JAK2, MPHOSPH8, PSMC1, HS3ST5, WDR83OS, FAM241A, PBRM1, LPL, AP1AR, TMEM106B, RELCH, NT5DC2, PI4K2B, LIPT2, NME6, SH3RF1, B3GALNT2, KIF20B, CNOT2, PRKCD, PDZRN4, UBE2J2, CRB1, CHSY3, KRTAP4-12, SYT3, PLCL1, STON2, SPAG1, EBLN1, KLF3, TK2, KRTAP2-3, UPP2, CLMN, THOC1, HLX, CDC42SE2, NCOR2, PDLIM1, ANKRD42, HNRNPA1L2, IFNAR1, NDUFS5, CHST1, PREP, POR, TRA2A, CHD7, ATP6V1C1, TEF, ZNF114, CHD2, MED7, RIPOR3, SCN1A, GPR78, ADIRF, SLC35A1, KPRP, LURAP1, MCL1, RAD54L, PTPRC, AP1S3, CABCOCO1, ZCRB1, DCAF4, DTX4, COL11A1, COL18A1, MRAS, OR7A17, FOXO1, BBS4, MPEG1, RANBP6, ACSF3, DOCK10, KDM3A, SETD2, KLHL25, CPNE7, CDH4, PRSS50, FAM177A1, PLCE1, SETBP1, EFCAB11, TCF15, STK4, PHYH, RYBP, LTK, PCDHA3, VWA3B, ACSM6, SSH1, PSENEN, TLR9, NOX3, FBXO45, TAB2, RPIA, TNIP2, DDX18, ZNF536, PSPC1, C11orf91, TBC1D14, SLC4A4, STAB1, GCLC, TLR10, AS3MT, COL13A1, TOB2, SELPLG, ATP6V1G3, DCP1B, SYNE3, HIC1, AGBL1, ATP10A, CYP26B1, AIM2, MEF2C, ERGIC1, EXOC6B, CFAP61, C5orf46, PLEKHG4B, STXBP5, FUT8, NCOA3, MSRA, MGMT, MAN2B1, UQCC6, IL23R, JUNB, ITPKB, HSF2, WDR83, CA12, SPIDR, CXCR6, MED21, TIPE3, DNAI1, CERS3, KRTAP9-9, STARD10, CHRNE, PBX4, KRTAP3-2, ABCA6, STEAP4, TSPOAP1, KRTAP16-1, RPS6KA5, GNAQ, GNG7, DOK6, DNAJC13, OR2AK2, UQCRHL, SPHK1, KRTAP9-2, FRMD4A, CSPG5, SMDT1, INA, SCAMP2, POU6F1, IRGQ, DAB2IP, TWSG1, PAPLN, RBFOX1, RAB3GAP2, HTR5A, PCNX1, LZTFL1, MSC, SPTB, TNFRSF11A, DMRT1, TRIB1, PTPA, ARF1, IFNGR1, SHBG, TRIR, RAPGEF6, AANAT, ANKRD33B, PRDM1, HIP1, NME9, CARD8, ATL1, PUS1, CDH3, PHF5A, GORASP1, TSGA10, ZBTB16, MAML3, GPC1, DPP4, A3GALT2, BEST2, GIMAP2, CCDC102B, MAP1LC3B, SGMS1, B4GALNT3, CSNK1G3, CHURC1-FNTB, PPM1M, PITPNM3, CD59, NRROS, C2orf66, E2F7, EGLN2, STK38L, AHR, SLC3A2, KRTAP1-1, COMMD7, OR2L2, SAMD15, TSN, SEZ6L, SSBP3, ZSCAN20, DPYD, ATG16L1, CHAT, EYA1, EN1, NEDD9, PHLPP2, ITPKA, CNTN1, ARNT, PHF7, GAS1, LGI3, SPARC, IPO8, GRPEL1, IL33, NMUR2, GLS2, CTDP1, ACAN, ALDH1A2, CDC25A, LRRC41, DMBT1, LCN10, ZMYND8, COA5, ADAMTSL3, GIMAP5, TENT5A, PITX2, IGF2BP3, UCMA, ULK3, EXOC2, KLHL18, CRLF3, TSPYL5, ARHGEF19, DYM, SCLT1, GIMAP1, CRYBA4, PPP1R3A, ANKDD1A, OMA1, PON2, CPEB4, PDE4B, DAB1, FOXN3, FOXK1, IL36A, PCDHB3, USP28, SYT6, TMEM179B, MLLT10, KCNJ6, TMEM135, MPI, LRIG1, RALGPS2, LHFPL6, KIF17, SEMA4D, LCE1E, KLHL22, PRPSAP2, ABCC2, ZFYVE16, NUMBL, ZFP90, ALG2, XRCC1, FAM107A, KIF26A, MARCKS, TOPBP1, TDRD3, DMRTA1, ABHD6, ST6GAL1, BEST4, NQO1, PALMD, RASGEF1A, UTRN, SEC23A, TG, RAB38, ITPK1, IFNG, FOXF2, BBS10, HMGN2, GRIA1, BRMS1L, ALDH1L1, SLC35G4, SLC4A10, TTC21B, AKAP13, NUBPL, HMCN1, ARSJ, ZNF37A, SLC39A1, DIP2B, PCF11, ITK, KRTAP2-1, ZNF821, MYO7B, TNKS, GATAD2A, RBM33, ORC3, TTLL11, ARNT2, AKR1B10, MTDH, COX7C, KMT2B, SLC12A7, KLHDC1, TPBGL, DCTN3, TTC28, CTDNEP1, ECRG4, GATAD2B, TSPAN12, RNF152, SSH3, ALPK1, LRRC8A, MYO1D, C6orf163, CNOT1, C2orf15, WDR82, ZNF791, SNCA, LZIC, EEIG1, TRMT44, MACF1, NUDT14, GULP1, COL3A1, GBA2, SLC30A5, SAV1, APOC3, SORBS2, WNT3A, NKX2-3, DPT, ITPR1, AKIRIN2, SULT6B1, KRR1, PALLD, APCDD1, GIT1, TANK, ACAA2, CEMIP2, PRDX2, RPL37A, COL26A1, MTCL1, DLGAP4, IST1, CD180, ARHGAP22, SIRPG, SUSD2, KIAA0513, ZNF510, MAP4K5, CADM1, SNCG, PLD2, TOPAZ1, PARP1, FBXO3, MON2, TOP1, ABRA, TIFA, TF, CHEK1, PFN1, CPOX, KCNB2, FAM219B, SRXN1, KIAA0319L, TIMP4, SEMA3G, GIMAP1-GIMAP5, TRIQK, NPY, ATAD5, CHURC1, PIGN, GAD1, SUMF2, KCNMB4, ZNF445, LAT, SS18L2, IQSEC1, IL36B, TVP23B, APOA1, KIF5C, OXGR1, FAF1, CNEP1R1, CNPY1, CCDC196, GARIN3, GEMIN2, NKX2-2, NUPR2, FAM149A, CSGALNACT2, ABCB4, MED30, PCDHA2, ZNF521, RPP25L, NPR2, APOA4, SH3BP2, FRK, MEIS2, XBP1, TOX, GLIS3, PCDHA12, RGMA, COX6B1, DAZAP2, CS, VPS37A, OR2L8, ITGA6, CD44, OXR1, ANXA13, LCE4A, PELI2, GNA14, TMT1A, SLC34A2, KCNE3, CORO1C, KCND3, LCN6, VIPR1, SLK, GPR12, FSCN3, DDI2, ADORA3, ARL14EP, SLC6A12, ERCC3, RIMBP2, LCE3A, SDCCAG8, NAIF1, CYP1A2, GADD45G, ITGAM, KYNU, BSND, TTC39A, ACTMAP, DCUN1D4, ELOVL5, NABP2, ICOSLG, PPP3CA, CMTM4, SND1, SLC35F5, KLF7, EIF2AK3, DHODH, TOM1L1, SLC38A7, ADAM7, MRPS5, PSMD14, CNTNAP5, AGPAT4, COX5A, SCTR, ATP8B4, IL36R, JAG1, ENTPD3, PCDHA10, TCF7L2, UBE4B, OR11H4, UBE2W, CYTH3, SGSM2, RNASEH2A, KRTAP9-7, HPSE2, PHACTR1, SATB2, C12orf71, PREX1, COL5A2, MB, BCL2L14, PCDHA6, INSYN2A, ACSS2, FBXO42, TWF2, RDX, TMEM17, C4BPA, MED15, ZEB2, DLL4, IQSEC3, CDH1, CCL20, FAM20A, CTAGE1, CSMD1, INSIG2, PROSER3, ATRN, GATD3, SPATA13, PIK3R1, GRIK3, GTF2E1, USP15, ZNF644, SLC7A10, TBX18, NOLC1, IL5RA, USP48, EDNRA, NT5E, SYT10, WBP1L, BLMH, TGFBR2, SLAIN1, IARS1, DNAAF2, IGFLR1, MGAT4A, NRAS, CLDN7, RPS6KA1, OTOS, EEPD1, PAFAH1B2, PHC2, KCTD14, NALCN, CSK, CNGA3, DENND1B, RPS23, ABCA7, NARS2, UHRF2, AP1B1, IGFBP5, DIP2A, SPCS1, GDAP2, NCOA2, CEP43, ZNF850, ZC3H7B, PIEZO2, PTEN, MPO, ING3, TP63, COL6A5, URI1, NT5DC1, NUMB, NPFFR1, FRMD5, FOLH1, MINK1, EDN2, IL2, ENOX1, DIPK1B, CMYA5, CXCL13, LCE2D, EPAS1, EIF1B, SMIM8, MRPS31, SFMBT1, PWP1, TOMM7, FBXW9, GSAP, MCTP1, MKI67, ITGB1, ARMH1, GPR33, LIPG, EPHX2, SPECC1, CHIT1, PLCL2, SHANK2, IFI16, ZNF652, RNF19A, MAPRE1, PHB1, PAX1, CASP8, IGF1, EYA4, PDK1, GBF1, JCAD, ITIH4, OR7C2, SAT2, ZNF197, FSHB, KRTAP9-4, RNF216, PDE4D, FBXO31, RBBP8, POU2AF3, NOXRED1, CNOT7, RBMS3, SCN11A, KRTAP1-5, PRDM6, COL6A6, TPTE2, SBF2, TFAP4, ZDHHC7, CTSC, PTPN23, AXL, TAT, ZDHHC14, DNAH1, ISG20, ALG10, GJC2, ZNF823, EMILIN3, IL1RN, POLR3H, UBASH3A, ITGAX, HTR3B, ATP13A2, KCNJ2, OR2L5, FOXO3, CAPRIN2, RFT1, TOMM20L, AZIN1, CA8, ZBTB47, BOD1, NKTR, NUP153, RHOD, NFIL3, CBFA2T3, OTUD4, PXK, PCBP2, NAAA, ERBIN, SLCO4C1, GTF3C3, RNASET2, MBD5, HAVCR2, BLNK, MSMP, MAP3K9, NAV3, NLN, HNRNPD, EBF1, FAM181B, TMCO5A, TNPO2, PRXL2C, SEL1L, SIM2, ABHD17B, TGFBR1, CNTFR, UCK2, PALM2AKAP2, SLC38A1, CTSV, CHCHD2, HSP90B1, RPP14, PPHLN1, SGF29, COG6, CR1, THSD7A, TRIP11, KCNN2, FCHSD2, TMPRSS11D, NIPBL, VAPA, ARHGEF3, ZZEF1, CXCL9, CACNA1C, KRTAP9-1, AUH, RPL17-C18orf32, ABCA8, PCGF6, FNIP1, RCL1, VAV2, FREM2, KIF26B, FAM174A, ZNF490, EPC2, FOXP1, FYCO1, XRCC6, STT3A, PMF1-BGLAP, SUMF1, ITGA2, KIF9, ZCCHC4, PTPRM, TPD52L3, TMEM161B, NPAS3, CD19, FTCDNL1, ARHGEF7, SMARCA2, CTTNBP2NL, CHRM1, OPALIN, TTC5, KCNS1, KLF10, CBLB, GRM7, ACOT11, UPK1A, DPP10, CDK19, DDHD1, TBCE, CFDP1, CXCL10, BAZ2B, SCYL2, HTRA1, CROT, MFF, STXBP6, CNMD, CPSF6, CEP170, HHLA2, LCE1F, LPCAT1, SCAF11, CALHM1, ZCCHC14, SYT13, ARID4A, CCDC15, PVALEF, TERB1, SPATS2L, TRIM33, ETHE1, SLC39A10, TDRD9, TEX26, C1QTNF12, MRPL14, ZNF74, SLC9A8, NFAT5, PSEN1, TGFB1, STK31, BLOC1S6, MAST1, FAIM2, RAB19, PTBP2, MTAP, INO80C, MARK1, ACP3, RNPC3, STIMATE-MUSTN1, SLC4A11, PCDHA9, MYCN, MMRN1, IL36RN, POLD3, RPP25, TAMM41, LRIG3, CABP7, STX2, OR5AN1, ZCCHC2, POLE2, CASP10, FAT3, SLC27A2, ERCC6, THBS2, PPP4R1, KIAA0040, CFAP53, RPAP1, CCR6, CR1L, ELAVL4, SIDT2, NOVA1, TMPRSS12, GGT5, NRXN3, UGT8, IWS1, KPLCE, MITF, POLR2G, B3GNT2, PHF23, CDKAL1, LMAN1L, CHD6, SLX4IP, ZNF502, ZMYM5, BCAR1, PMF1, ARAP1, CETN3, RAB15, DNMT3B, TUT7, ZNF35, MROH5, PRR5-ARHGAP8, ENTREP2, GET3, SHISA9, CAMP, PRPSAP1, PRICKLE1, FAAH, MMP13, CCDC134, PRKCH, MPPED2, SLC37A2, CHST4, NCAN, GMIP, CD47, COLEC12, TNFRSF13C, IL18RAP, IL6, ZKSCAN7, GREB1L, CACNB2, BRF1, TEP1, NR5A2, TAF4, KIF2B, PHKG1, TMA7, NMU, HTR3A, KIF2C, CFAP206, VPS18, ITCH, CCNH, SHQ1, PCDHA5, LCORL, SYN2, CYRIA, WDR64, PLCG1, TMEM98, SNRPA, CUTC, ABI3BP, PRKN, CSDE1, GLT8D2, SV2C, GCG, CCDC12, MTMR9, INSL4, ATF1, SDF4, ATF7, IL10RB, NFIA, IL33R, LRR1, SCMH1, RORB, EMX1, SLCO6A1, NDRG4, PLA2G4A, TTC7B, TXNDC8, VGLL4, C2orf69, ABHD5, PARP2, EGFR, PCDHAC1, USP42, GTF2E2, EMID1, FOCAD, GPC6, VPS13A, DLG4, PPP2R3A, DYRK2, VAV3, PAX7, SLC8A1, NCK2, SLA, INSL6, L3MBTL3, SDK1, TRHDE, ART3, PPM1H, PHYHD1, ANGPT1, PCDHA1, TBX4, PHEX, PCDHB4, NINJ2, CCNG2, NHSL1, TNFSF11, PLEKHM2, CPLX3, ELOVL6, ASB3, KREMEN1, VIPAS39, SLC22A5, SLC25A44, JPH3, ACAD11, RARS2, GPRIN3, HIVEP3, EPB41L1, ST6GALNAC4, RASAL2, SMAD1, AKAP11, EPC1, TNS1, TSHB, PTCH2, SFMBT2, JTB, MPHOSPH6, INPP5D, TMEM26, TMC2, CHAC1, DOCK8, RUSC2, NGF, GIMAP6, CYP27C1, ST3GAL4, LIPT1, ZNF782, TRUB1, RGP1, KLF6, KRTAP17-1, CCND2, SLC16A12, GLYCTK, RAPGEF4, RET, SEC14L1, ABTB3, SPRY2, TMPRSS11A, GALT, INSYN1, ITPKC, GPAM, RBP7, VWDE, NUP43, CEBPA, RASD2, EXOC5, FEZ1, IL18R1, LCE3D, ANAPC4, TRAM1, DNAJC16, IBA57, MAFB, IL17B, SLC44A3, KRTAP9-6, TSPAN2, IGFBP2, ATRNL1, ARHGAP33, TMEM8B, PTPN11, CREB1, DNTT, CYP19A1, MTMR7, ATP11B, CYP2A6, LIN37, RBPMS, SLC19A3, KANK4, STXBP5L, DHPS, DENND4B, USP1, CSF3R, DEPTOR, ANKRD18B, MCTP2, FOXC1, DOCK1, PC, ENSA, KCNH5, SNX14, ESCO1, FAM3D, TPRG1, CMTM3, TTC39B, MED13L, NBEAL2, TMEM244, ANXA8, ARMC8, MTPAP, TRIM72, CNNM2, HNRNPA3, PKN2, FDX1, USP3, CENPK, COQ8B, ZNF608, ANTXR2, RNF41, WDR62, ZNF589, TRAK2, ZDHHC2, B4GALT5, LMO2, TBC1D10C, SPMIP6, NEK1, ASB4, COMMD3, RFPL4B, CSRNP1, MYO18B, NEK4, SPTLC1, DNMBP, FLACC1, SPR, ABCA9, ASPG, KRTAP3-1, ARHGAP15, PIEZO1, ACOXL, GAB2, R3HCC1L, ADRA2A, RAB3C, SYK, HES1, RAB13, PNRC1, OASL, IQGAP2, RNF212B, PPARG, PHLDA1, FAM167A, ZNF804B, KLHL29, AKR1B1, PKD1L3, TBC1D1, ARID3C, PSMA3, DPEP1, HSPB6, RPL14, AMPD1, EP400, VWA5B1, RTBDN, NCOA6, SLC9A2, TXN, APOA5, SIGMAR1, POLR2K, LRRC30, UBE2E3, TFPI, FCRLA, BCKDHB, LRRC20, LRRC63, PDCD11, ZPR1, TDG, ITGA1, KIF13A, CCDC122, GUK1, CLINT1, C11orf86, BDH2, CHRNA2, KRTAP4-5, AQP9, CRISPLD2, YTHDC2, TUB, PRR5, NFATC1, FBLN5, U2AF1L4, NMNAT1, LIPC, SP5, SCG2, PCDHA11, ELP6, NOB1, IL21, FAT2, RASGEF1B, EPS8L3, ATP23, STAU2, EXO1, BTG4, ARID1B, TFPI2, TMX3, IKZF2, SAMD5, GP1BA, TTC21A, PPP2R2A, ROBO4, RAN, EPHA3, ST6GALNAC6, UBE2O, FOXK2, SPRED1, PPM1K, SNX13, C1orf185, PCSK9, CYP2C8, LRRTM2, EMP3, NRP1, GXYLT1, KCTD21, FARS2, SLC9A4, IER5L, BHLHE40, C11orf87, KRT33A, PLEKHO2, CCR9, RHPN2, KIAA1671, PRDX6, GPR15, PCDHA7, RGCC, PSPH, ARHGAP26, SPINK5, TTC29, HEPACAM, PXDNL, PELI1, DDX51, RIN3, CTNNBIP1, STK39, ZNF423, MYO5B, CEP120, TARS2, IL11RA, WDR48, C2CD4B, LMO1, RNLS

Column: 41467_2019_9773_MOESM31_ESM.xlsx-Supplementary_Dataset_28-Supplementary_Dataset_28_Predicted_regulatory_effects_of_genes_NR_Treg_cells_r2_0_5
Caption: (Individual PREs for each cell/tissue and GWAS statistical confidence are listed in Supplementary Data 2-**28**)  Supplementary data 28
Genes (1000): SH3BP5, ANXA4, LRRC8C, NBEA, KLF11, PLS1, NIPSNAP3B, TRPM1, REST, NME2, KRABD2, AKR1B1, DENND4C, PTPRU, C3AR1, PDE10A, SLC6A11, ERAP1, BEND6, POT1, CEP41, FGG, MYO3B, PMAIP1, GIT2, LGR6, YIPF4, HK2, MED6, CDK14, FBXO24, FKBP11, FAM163A, DNTTIP2, SLC31A1, NPIPA7, UNCX, SOHLH2, XDH, SUN1, RPUSD3, CDO1, CYP2W1, CCBE1, FABP5, CCDC184, DPYD, H3-5, CYS1, USP39, TP73, REV1, C16orf82, CTBP2, UNC5CL, HS3ST4, FLT1, LCTL, ZSWIM6, XPOT, CACNA1B, BAZ1A, PLD1, ALX4, CREBBP, SLC7A1, TGFBI, RASGRP3, MPRIP, ROS1, GABRB1, PRKACB, SELENOP, CAV2, ADAP1, G2E3, UTP6, C2orf68, SYNM, TMEM131, PARVG, CEACAM4, FAM107B, MYLK, TMEM272, CAPN8, TRIO, SNX5, BUD23, RAB23, PRIM2, TNFRSF13B, CDNF, CDH23, SAMD9, CDYL2, BPNT2, TRPM3, CD109, EPHA7, DNAJC12, PRKCA, CHFR, MBTD1, SH3BP5L, FOXP4, SRSF11, POU3F2, MAP1B, RGL1, PLAC8, SLF2, DYNC2I1, LMLN, TSC22D2, ROCK2, COPS8, CCDC141, SLC60A1, PLPP4, KIAA1586, URGCP, STRBP, GPCPD1, CLEC4E, CDK5RAP2, IRF2, ZNF718, SMAD3, KRAS, CCDC91, DIP2C, PIAS2, SMYD2, EIPR1, ID4, UTP25, APBB1IP, PAQR3, RSPO1, YBX3, FLCN, WARS1, TRPC1, TAF8, HS3ST3B1, GOLGA3, SCAMP1, NME1-NME2, AGTPBP1, SNX29, ANXA2R, NOCT, DGUOK, ALKAL2, PLIN2, IER3IP1, GOLGA7, CNTNAP2, ANKRD50, POU6F2, ST8SIA5, SCNN1G, HAPSTR1, LAMA3, COX16, DDIT4L, MYO5A, SEC31A, ANKRD1, SPP2, LAPTM5, DNAH14, EMP1, CNTNAP3, ERN2, NECAP1, DIPK2A, EMSY, SMOC1, DRC9, CCL8, VPS37D, TRPM6, SIPA1L2, MFSD1, TTLL3, TAF6, SMAD7, ADAMTS1, DAD1, DHRS12, ZNF678, TPK1, UBL3, SYNDIG1L, NUP98, DUSP19, TEAD1, CPA3, SOX12, ZNF451, LEKR1, VRK1, BTLA, GSG1L, SYNDIG1, OSBPL10, PTPRT, FBXL4, STX1A, XYLT1, AP4M1, PSMB7, IGF1R, ITGA9, NUP35, ELOA2, DNAJB6, TESPA1, HSD17B7, ARL4C, LECT2, CHST11, C11orf42, SOBP, ST8SIA6, ALG10B, HSDL2, SOX6, DESI2, NOVA2, HSPA14, CHCHD10, LRATD1, FBXL17, NOA1, ADAM20, KICS2, ELOVL7, TTC27, ZBTB43, ADAMTS18, GNL2, EBF3, CPA6, SLC9A9, CD96, ARHGAP10, WDR25, PTBP3, CRHR2, NOAZFP, ZNRF2, TMPO, NRSN2, PRKCB, ARFIP1, MGARP, ARPC4-TTLL3, SFTPB, KLHL2, ADCY9, DUSP29, ZHX2, ATP8A2, IYD, GNAL, LTA4H, L3MBTL2, CASZ1, PHACTR3, RNF144A, HS3ST2, TNFRSF21, RHOB, GRIK4, GRM5, CDCA7, DNAJB14, MRPS27, IGFL3, PDSS2, TYW3, KATNAL2, KHK, SIM1, SDC3, TAAR6, MMP11, TINCR, EIF2AK4, LDHAL6A, FOXD3, SPTLC3, MICAL1, XRCC5, LAMTOR4, ATG3, ADAMTS5, PLA2G4E, MCC, SYN3, NRG2, RNF144B, DYNLRB2, GABRA4, UPP1, TSC2, SERTM1, TAS2R7, CHD6, NBAS, ISM1, LRRC7, ELMOD1, WNT1, SMNDC1, MRPL19, HACL1, ALG11, SAFB, HERC4, RUNX2, ART1, TRIM35, SLC25A3, ANKRD13C, DCLK2, CYSLTR2, CPVL, URGCP-MRPS24, CAMK1G, ZSCAN32, TLX3, ELK4, UTP18, ZNF692, CCDC38, TMEM184B, CHD8, DNAH3, MEX3B, ANKFN1, TMEM154, SLC17A5, ZCCHC3, UBE2E1, NOX3, BANF2, NPVF, MYPOP, PLEKHG1, CCDC61, USP31, BCL9, PLET1, SPTY2D1, DNAJC30, ZFAND4, DAP, TDRD5, FYN, BIRC6, COL28A1, AMN1, SLC44A5, RGS3, NKX2-6, B3GAT2, SC5D, RELN, POU3F1, CAST, CLHC1, PPFIA2, GLTP, PRKD1, XKR8, MORN3, TMTC1, MB21D2, RPRD1B, GCLM, FXYD6-FXYD2, NPBWR1, MAPRE3, CELF4, DIS3L2, TIMM17A, SLC26A4, PAK1, GRHL1, SP3, ZFAND2A, AXIN2, CRNKL1, PBX3, POP4, ZNF770, NCKAP1, CLNK, COMMD6, DDX60L, CAMK2D, ANXA3, SYNPO, NCR2, GGTLC1, ATAD2, SNX18, RIGI, KSR1, GYG1, LHX5, PTCD2, BTBD2, SYNJ2BP-COX16, CTTN, ACSS1, ARB2A, PAX5, SUV39H2, BSPRY, ZNF3, PARP8, CTSC, UTP14C, C22orf23, PEAK1, ACP7, TRAPPC14, HMGCS1, SOX1, EIF3H, MRGPRX1, BPTF, WNT3A, COQ2, RBFOX3, QPCTL, RAD23B, DOCK4, FXN, DCD, OPRK1, IFT38, WDR31, NEK2, TCHP, NRN1, METTL6, CDK18, CCL11, LCA5, MRPL15, CHP2, CEACAM3, GRHL2, ATP2B2, RSU1, METTL14, AKAP19, OGFRL1, STAG3, GLCCI1, KIAA1328, ERCC8, STX18, GAK, ADCY8, KCTD8, EPB41L4B, TIMP3, PLEKHG7, CA10, MSANTD3, KLF9, ACTBL2, SPACA7, LDLRAD4, PPFIA1, RARRES1, CGREF1, CTXN3, RNPEP, C10orf105, ZBTB26, CD82, PRELID2, NLRC3, RABGAP1, EP300, CAV1, GUCY2C, ARF1, BLVRA, RESF1, RC3H2, ASB8, TEX10, TUBB6, ARHGEF28, MGST2, PITPNC1, ZFAT, INPP5A, THSD1, PAK4, GJC3, ST8SIA3, SORL1, CLDN20, TP53BP2, TRPV4, SEC24D, COPB2, TBC1D4, MAP10, SH2D4B, RGS9, PRXL2A, FBXO46, POLR2M, COPS6, TIGD4, SLC5A8, RCN2, COL6A3, DRC2, HECW1, BICD1, DNAJA2, GALNT18, SYNRG, KCMF1, LRCH3, OSBPL3, PHEX, RMDN2, FIP1L1, NIPSNAP3A, MYOD1, SIRT1, KDM2B, MATN1, DSCAML1, MBLAC1, PTCH1, RPP30, KIAA0825, FILIP1, TES, WWC2, TMEM245, CEP112, SMIM15, CLIC5, EIF3E, ARL4A, GAD2, PLEKHM3, FIG4, TMEM229B, NUDT7, NEK6, EVA1A, SYNE2, NIPA1, TRDMT1, HEPHL1, LMNTD1, MKX, SYNJ2BP, MLXIPL, ARHGEF4, GPR176, ITGB5, WNK2, FLT4, RESP18, FAM204A, BEGAIN, MCPH1, ELP1, GRK5, ANKRD28, CNTN2, MYEOV, WNT10B, MCM7, TOX4, GDAP1, CCDC70, ZNF92, KCNJ3, HEY1, APOH, COPS3, ADAMTS2, MTFR1, GCOM1, SLC5A11, FOXN2, TAAR8, ZHX1, WDR7, CCN6, RPA2, FHDC1, ZKSCAN1, ARHGAP17, SHISA3, ATG4B, CREG2, PMEPA1, NEK5, TAFA3, RFXAP, ZBBX, ICA1, C12orf56, DCP2, SETBP1, MYL12A, PTCHD3, GJD2, C3orf49, SERPINB9, REP15, STK25, PGLYRP1, AJAP1, MEX3C, NPM1, ZNF331, CCKBR, FRMD4A, AMER3, MISFA, DCBLD1, TAL2, ARF3, CHMP2B, MUCL1, FBXO28, TET3, KCNQ1, F13A1, GM2A, LILRB4, EMC2, SFXN4, ADGRG6, PDGFD, NR4A2, ANKLE2, CHN1, COX19, LRAT, RAB18, IL15, AGBL5, KAT2B, TMSB10, TTC9, AKNAD1, PRLHR, OLA1, PLEKHA2, UTP11, AP3D1, TM4SF4, WT1, PUM2, SYT4, NKX6-1, ART5, METTL3, TRERF1, SLFN13, HTR7, C11orf58, CD2AP, MSI2, CCDC190, LHFPL2, ADCY5, C6orf118, EXOC4, TECTA, MAST4, LACRT, MSTN, CFAP61, PLK2, CALM2, C9orf40, ACADM, RBM19, PRKACG, TMBIM6, HDAC7, SIX3, SMIM19, FHIP1B, CHRNA10, SOX17, PRMT8, EPCAM, EYA3, HDAC4, SENP1, MRPS35, MRGPRX2, NINJ1, RPL26, RND1, LRBA, GJB5, PLEKHF1, CMKLR2, CNOT4, TMEM18, FARS2, ANP32D, PTAFR, ZNF366, TCF7L1, QKI, PRDM6, BTG3, OTULIN, RGS10, AGFG2, SLC14A1, C7orf33, GRAMD4, RNMT, SERPINI2, CBLL1, INO80D, OTULINL, ZNF280D, KLF12, TSPAN3, POLR2B, VSTM5, CACNA1E, SLC30A1, TMEM127, CCDC69, GIMD1, PMP2, CAPN2, BMP7, SLC22A2, SERPINB6, TXNDC9, PLPPR1, SYNE1, GAL3ST4, CCL28, FGF18, SLFN12L, STC1, HS3ST3A1, AZGP1, RTN4, NEK3, LPA, TBC1D22A, DYM, NPC2, ORAI1, DAPP1, SLC22A3, AICDA, TMED7-TICAM2, GUCA1A, LAMTOR3, DNPEP, SAFB2, MAGI3, RDH13, PPP2R2B, ATP7B, ANKH, TMEM86A, TSG101, SLC45A3, CEACAM5, TIAM2, INTS10, CELSR1, PDCL, EHD3, SREK1, PRDM2, STMN2, DPYSL5, DKK2, NAV2, PDE7A, C12orf75, PGM1, TMEM120B, VPS39, TARBP1, INPP4B, TNIK, HSPB3, CRYZ, PPP1R8, IFT54, IQCJ-SCHIP1, CHLSN, ZNF641, RAI14, NANOS2, MAPKAP1, FAM76A, AAK1, PDGFRA, PGBD2, ZNF100, MRPS28, TSNARE1, GINS4, ZDHHC13, SAMD8, SMAD6, ANKRD17, OTOG, MYL12B, CSGALNACT1, NCKAP5L, TCF12, PARVB, PLD6, DTYMK, TMEM74, APPL2, KIT, LYG1, LRRC8B, PRKAG2, SIGLEC15, GRXCR2, MYOCD, DNAH8, SLC10A1, IFI6, INMT, C1orf94, RB1CC1, OSBPL6, TFAP2C, CASP12, MKLN1, SMAP1, UTP20, PSTPIP1, CCDC39, ALG6, PLXNA2, MCU, HACD2, PGPEP1L, TMEM178B, CDK6, CNPY4, RANGAP1, ZNF618, TWF1, PPP1R21, ASAP1, COX10, EDAR, AQP11, CCDC185, TSPAN14, ACAP2, PODXL, ATP8A1, MC5R, TMEM169, SNRK, DCN, TPGS2, ZBTB34, BAMBI, ACO1, KAT6B, CNIH3, TFB1M, OR4E2, MRPS24, CIDEA, NUCKS1, NUP205, MAFB, PTPN5, VIM, NDUFAF2, LRRC32, NFYA, ZBTB20, DDX60, OR2Y1, EIF5B, BRD10, COX18, SIX2, RRM2, CHRNA7, ONECUT2, CNGA4, NDUFAB1, PIK3C2B, CDC42BPA, POMGNT2, DUSP5, ZBTB35, ELF2, HS1BP3, MLLT3, SMC5, KLF4, NECTIN3, MCHR1, PTPN7, TTI1, MXD4, CEACAM7, NR2F2, MDGA1, SLC24A2, APMAP, TMEM38B, IGFL4, LDAF1, TNC, ODF4, GIPR, CLDN12, EMB, STMN4, SLC35B4, UEVLD, CRACR2A, PAX2, TRIM4, ELK3, CD200, TPH2, ADAMTS20, THEMIS2, ZC3HC1, AFF3, DCLK1, FSTL4, ZFYVE28, SLCO3A1, AKAP1, TUBE1, AQR, STX12, NRG3, TIAM1, SMPDL3B, ARHGEF15, SLFN14, VRTN, KCNF1, ENC1, CEACAM6, GEMIN5, MAF, MEF2A, RUNX1, UBE3C, LRFN2, PROX1, SKOR2, ZAP70, PAPOLA, TRAP1, ING5, PLXNA4, PAG1, CCND1, UQCRC2, SFRP1, SYT14, CIROZ, SYNPO2, UBFD1, ERAP2, PPIC

Column: 41467_2019_9773_MOESM29_ESM.xlsx-Supplementary_Dataset_26-Supplementary_Dataset_S26_Predicted_regulatory_effects_of_genes_NR_Th2_cells_r2_0_5
Caption: Supplementary data 26
Genes (792): PARVG, DCN, FIG4, DNAH14, PIAS2, ISM1, KSR1, NPC2, SLC22A3, HDAC4, CRNKL1, TMEM245, METTL14, IFT38, BCL9, ZSCAN21, TLX3, GNAL, WT1, PPFIA2, MCC, LDLRAD4, GUCY2C, WNK2, LDHAL6A, NEK6, ARF3, APMAP, ADAM20, KCNF1, ANKRD17, BAZ1A, BUD23, TRIM35, PRKD1, DAPP1, CCDC69, TET3, ZNF641, CHMP2B, ANXA4, DIPK2A, USP31, AP4M1, CAMK1G, DTYMK, XKR6, SFRP1, FHDC1, MYO3B, GM2A, ZAP70, SYNJ2BP-COX16, ARL4C, SLFN12L, MMP11, USP39, VPS41, DDIT4L, MRGPRX2, SMAD6, SELENOP, SORL1, SNIP1, ZKSCAN1, GSG1L, CA10, AICDA, FLRT2, GRIK5, PAX5, GLTP, GOLGA7, FLCN, ZNF331, NPVF, C11orf58, COPS3, TDRD5, NDUFAF2, MRPL15, NUP98, L3MBTL2, RIGI, PRLHR, GRID1, PAG1, TES, MCPH1, PRKAG2, INTS6, SMYD2, DUSP5, ZHX2, NIPSNAP3A, PUM2, MYPOP, KLF11, NLRC3, SHISA3, MTHFD1L, SNX18, C9orf40, GABRB1, PLEKHM3, CDCA7, IFT54, URGCP, OSBPL6, PLD1, GABRA4, TUBB6, VPS37D, ASAP1, TAAR8, SLC14A1, KCTD12, B3GAT2, BEGAIN, SYN3, CIDEA, DCLK1, STX18, MRPL57, TUBE1, OR52W1, DRC2, WNT3A, CNTNAP2, MORN3, AAK1, FXN, COMMD6, DISP1, PLEKHF1, CNPY4, CCDC61, TRIM4, AZGP1, MMRN1, ZFAND2A, SUV39H2, XDH, FAM204A, FABP5, SLC10A2, MRPL19, RGS10, VEPH1, ERN2, CAV1, POU3F1, NCR2, CCDC185, CD180, KIAA1328, GRM8, CHRNA7, C3AR1, DIS3L2, MRPS27, TMEM229B, SIX2, ALG6, HSPB3, MEAF6, PGLYRP1, TECTA, LDAF1, CEACAM6, STX12, PDE7A, STC1, MED6, SLFN13, INO80D, ANKRA2, ANKFN1, ADAMTS2, RND1, ARPC4-TTLL3, MOGAT1, MSANTD3, ST7, AGFG2, NR3C2, MYL12A, FLT1, CLIC5, ACSS1, KIAA1586, CREG2, EFCAB7, CEP41, CSGALNACT1, NIPA1, FKBP11, SLC44A5, AP3D1, ZNRF2, HAPSTR1, KAT6B, HSPA14, CTBP2, CDK14, COQ2, EMSY, NCKAP5L, C3orf49, GJB5, NPM1, ZBTB35, KAT2B, POMP, MAST4, ATP8A2, TARBP1, FXYD6-FXYD2, SEC24D, POT1, REV1, ATP7B, EYA3, ACADM, TNFSF13B, SYNM, RNF144B, ZC3HC1, C11orf42, OGFRL1, SDC3, HSDL2, HERC4, COPB2, SLF2, TMEM18, COL25A1, SYNPO2, SMAD3, CDK5RAP2, PMP2, FAM107B, PLAC8, SNX29, SLC22A2, GINS4, SETBP1, UBE2V2, PROX1, ADAMTSL1, SYNE2, CARTPT, PTBP3, FARSB, PSD3, ST8SIA3, GOLGA3, ZNF692, WNT10B, DUSP19, ELK4, ZNF451, HS3ST3B1, CFAP144, TNIK, CDH23, DRC9, SYNPO, IGFL4, CCN6, C10orf105, FGF14, KCMF1, CLDN12, RC3H2, RRM2, SLC60A1, ANK3, TMSB10, TTI1, CELF4, CCDC91, UBE3C, ZNF3, GJC3, ST8SIA6, FBXL4, MB21D2, PRIM2, DAP, VIM, TTLL3, NBEA, HK2, CRYZ, PLEKHA2, SAFB2, POLR2M, TEX10, KRAS, EHD3, CTTN, LRRC7, UEVLD, KHK, COX10, SC5D, ZBTB26, AFP, LAMA3, SOX12, LRRC8B, TMEM131, GPR176, AKR1B1, CRACR2A, PLS1, SCNN1G, LMNTD1, PKP2, H4C16, NR4A2, NECAP1, TMEM117, UTP11, TMEM74, CCKBR, TAF6, SIX3, TNFRSF13B, PIK3C2B, MYO16, GALNT18, WDR7, ZNF718, RPUSD3, NOA1, TIGD4, METTL3, LAMTOR4, MICAL1, ROCK2, SMIM19, TSC22D2, ANKRD13C, NEK3, SLC17A5, MGARP, TSNARE1, RESF1, C12orf56, ORAI1, DNAJB6, TRPC1, PDCL, LRBA, TFB1M, LAMTOR3, RDH13, PHEX, TMEM120B, PDGFD, OTULINL, MFSD1, COPS6, TSG101, DNAJB14, DOCK4, NRSN2, IRF2, LILRB4, RMDN2, HACD2, CD82, GIT2, CLDN20, CAMK2D, ARB2A, UPP1, UBFD1, MISFA, IMMP2L, CIROZ, FBXO46, CEP112, DDX60L, XRCC5, SAFB, TMEM38B, CHP2, OSBPL3, SAMD9, TXNDC9, COX18, SLC31A1, HMGCS1, AGTPBP1, NEK5, ACP7, DNAH3, LYG1, NINJ1, UGCG, HTR7, ZHX1, LTA4H, TAAR6, CNTN2, ANKLE2, GCOM1, UQCRC2, ARHGAP10, TYW3, KATNAL2, ZNF92, MAPKAP1, UBL3, MCM7, DAD1, BTLA, ANKH, SMAD7, KRABD2, CLEC4E, KDM2B, WDR25, NKX2-6, MBTD1, SLFN14, PRKACB, RESP18, EIF3E, PTPRU, SH3BP5, FAXC, RABGAP1, HS6ST1, NPBWR1, GRAMD4, TBC1D4, TPK1, POU6F2, KLF9, ELF2, ATP8A1, LGR6, LRCH3, ATG3, CASP12, SLC35B4, RUNX1, LACRT, HEY1, DNPEP, TMEM169, CHD8, C7orf33, PLD6, UTP18, ZFYVE28, SYNDIG1L, HSF2, SOHLH2, PBX3, ZSWIM6, USP7, TMEM267, LRRC8C, NUCKS1, ELOVL7, PPP1R21, CAST, COLGALT2, NUP205, ONECUT2, HS3ST2, POLR2B, EPHA7, SIGLEC15, CCDC39, UNCX, PRXL2A, SOX17, URGCP-MRPS24, CACNB3, KLF12, KLHL2, BTF3, PRKACG, ELK3, ALG10B, TSC2, RPRD1B, LHFPL2, SFXN4, LHX2, ZNF100, ARL4A, SAMD8, PAX2, EIF4E, PSTPIP1, FAM76A, GCLM, TIAM1, LAPTM5, WNT1, PLEKHG1, GRK5, NFYA, BPTF, MAGI3, MLXIPL, TAFA3, MRPS28, TSPAN5, CLXN, CCDC70, MEF2A, CCDC190, EMC2, MEX3B, OTULIN, GAP43, PPP1R8, CELSR1, NKX6-1, ING5, TAFA4, SMIM15, BAMBI, DYM, PRR15, TRDMT1, FGG, ZBBX, PPFIA1, EVA1A, GJA1, APOH, CD96, C1orf94, EMP1, PTPN5, BTG3, NME2, ELMOD1, WNT2, CTSL, MGST2, CASZ1, INPP5A, NUP35, FLT4, XKR8, STMN2, BRD10, PLIN2, RNMT, CACNA1E, DCP2, AQR, GAL3ST4, DHX35, FOXP4, TRAP1, INPP4B, PLPPR1, STRBP, APPL2, RASGRP3, EIPR1, AKAP1, ZBTB20, RANGAP1, ZNF770, OR4E2, PARP8, STX1A, COX16, PITPNC1, KCNJ3, COX19, DNAJC30, CYS1, TCF12, DSCAML1, EBF3, FOXN2, RTN4, FBXO28, SPTY2D1, SERPINB6, MYL12B, KICS2, CHN1, CHFR, ARFIP1, FIP1L1, SLCO3A1, AFF3, MRPS35, CCBE1, TTC27, ZDHHC13, RGL1, ERCC8, SERPINB9, FHIP1B, KCTD8, GEMIN5, PRMT8, GIPR, SH3BP5L, KLF4, ANXA2R, CHLSN, TWF1, XPOT, RB1CC1, RAI14, DENND4C, CAPN8, IGF1R, TOX4, CNIH3, CHCHD10, WSB1, EIF5B, MRPS24, IGFL3, SMNDC1, ATAD2, ZFAND4, BIRC6, ALG11, SENP1, DNTTIP2, CCL28, METTL6, DHRS12, CNOT4, PTPN7, POP4, SYT4, CDNF, UTP6, RBFOX3, STAG3, NME1-NME2, GRHL1, DNAH8, INTS10, CAV2, RSU1, PTAFR, TAL2, TMEM86A, MBLAC1, SYNJ2BP, TPGS2, SP3, ZBTB34, VPS39, PTCH1, GAK, HACL1, CLHC1, ANKRD28, NECTIN3, SYNRG, ALX4, TCHP, OR2Y1, FRMD4A, HDAC7, PGBD2, H3-5, EMB, MSI2, C12orf75, MCU, MDGA1, CIMIP1, TSPAN14, HSD17B7, FOXD3, TMEM127, FBXL17, CDK6, YIPF7, PAK4, PRKCB, CYP2W1, IYD, RNPEP, DNAJA2, REST, CD109, CEACAM7, SMAP1, FYN, SIRT1, PRKCA, STMN4, RARRES1, ALKAL2, SRSF11, TRERF1, CYSLTR2, TMBIM6, ADCY5, PGM1, SUN1, ERAP1, SPTLC3, TMEM154, TEAD1, DESI2, TIAM2, ERAP2, CD200, BEND4, TJP2, LMLN, BLVRA, CAPN2, SNX19, EIF2AK4, CEACAM5, SEC31A, TIMM17A, ATG4B, MYO5A, WARS1, ARF1, FGF18, DCBLD1, RAB27B, NR2F2, ROS1, VRTN, GLCCI1, TMPO, LRAT, XYLT1, TRIO, EDAR, TRPM3, MEX3C, ST8SIA5, ID4, RAB23, TRAPPC14, MAP1B, ZBTB43, C2orf68, HMGN3, SOBP, NOCT, KIT, RPP30, THEMIS2, AGBL5, PGPEP1L, CCSER1, GTPBP10, DYNAP, ODF4, SLC45A3, YIPF4, ARHGAP17, TMEM232, NDUFAB1, TRPM6, DDX60, ACAP2, PLEKHG7, CHRNA10, PSMB7, NIPSNAP3B, RAD23B, SPP2, ELP1, GPCPD1, RCN2, MRGPRX1, RPL26, ADAP1, DGUOK, CDYL2, ANKRD1
